Paper: PMC5239576
Source: Rummagene, which extracts columns of genes from supplementary tables. Genes are given as human symbols even where the study used another organism, and not in the table's order.

Column: oncotarget-07-52597.nxml--FAM83_proteins
Caption: 8 FAM83 genes, named FAM83A-H, with each located at a distinct genomic site (Figure **1**)  FAM83 proteins are overexpressed in cancerFAM83AFAM83BFAM83CFAM83DFAM83EFAM83FFAM83GFAM83H
Genes (8): SACK1A, SACK1F, SACK1D, SACK1H, SACK1B, SACK1C, SACK1E, SACK1G
